Paper: PMC10751935
Gene lists read by software from the paper's tables and supplementary files (Rummagene). Names were converted to human gene symbols, whatever the organism studied; row order is not kept.

Column: Table10.XLSX-Sheet1-Table_S10_Protein_information_in_protein-protein_interaction_networks
Caption: Click here for additional data file
Genes (21): THBS1, KCNA2, TRPM8, CDKN1A, TAC1, OSMR, TNFRSF12A, SYCP1, PIWIL4, SLC44A5, HBA1, BAG3, LRTM2, DUSP4, SERPINE1, IL33, LXN, DUSP5, HBA2, ATF3, IGFBP1

Column: Table9.XLSX-Sheet1-Table_S9_DE_circRNA_and_its_host_gene
Caption: Click here for additional data file
Genes (26): HPS3, SLC44A5, MORC1, GABBR2, GSG1L, TGFBR2, THBS1, TNIK, ZNF529, BAZ1A, CLEC16A, OSBPL10, DKK2, OSMR, ATP8B1, CEND1, ZFYVE28, RIMS4, BAG3, C4BPB, STX17, SSUH2, MAB21L3, IL33, PHACTR3, SYCP1
